Paper: PMC12435466
Gene lists read by software from the paper's tables and supplementary files (Rummagene). Names were converted to human gene symbols, whatever the organism studied; row order is not kept.

Column: ijtldopen24-0666.nxml-Table_2-Cytokine_pg_mL
Genes (6): IL2, IL13, IL1RN, IL9, IL4, IL17A
